Gene lists read by software from the paper's tables and supplementary files (Rummagene). Names were converted to human gene symbols, whatever the organism studied; row order is not kept.

Genes (24): BIRC2 CCL5 CD40 CD80 IKBKE IL18 IRF7 MAP3K8 NFKB1 NFKB2 NFKBIA PIK3R2 PIK3R5 RIPK2 RIPK3 SOCS1 SOCS3 SOCS5 STAT5B TIRAP TLR7 TRAF2 TRAF3 TRAF6
Column: 13567_2019_Article_638.nxml--Gene_name
Caption: ALV-J infection induced most immune-related DEG in MDM at 3 hpi (Tables **1**)  The DEG listed involved in the pattern recognition receptor pathway and Jak-STAT signaling pathway in ALV-J-infected MDMCD40CD80TRAF3TRAF6TRAF2CCL5IKBKEIRF7IL1βK60 (IL8L1)IL8 (IL8L2)MAPK11(p38Beta)MAP2K3(MKK3)MAP3K8NFKB1PIK3R2PIK3R5LPIK3R5TIRAPTNFAIP3 (A20)BIRC2IL18RIPK2RIPK3TLR1ATLR1BTLR7TLR15NFKBIANFKB2CISH (CIS)STAT5BSOCS1SOCS3SOCS5

Genes (8): CH25H EIF2AK2 GAPDH IL18 NOD1 OASL SOCS5 TLR7
Column: 13567_2019_638_MOESM1_ESM.docx-0-Target
Caption: Total RNA was extracted from ALV-J-infected (**1**)  Additional file 1. List of primers used in the study

Genes (6): ACOD1 CH25H CISH IL4I1 OASL SOCS3
Column: 13567_2019_638_MOESM1_ESM.docx-1-Target
Caption: Total RNA was extracted from ALV-J-infected (**1**)  Additional file 1. List of primers used in the study

Genes (100): ACOD1 ADM AHR ARID5A ATF3 ATP10D B4GALT5 BAG1 BATF3 BMAL1 BUB1 CCL5 CCND3 CD80 CDCA7 CH25H COXFA4L3 CREM CSRNP1 DRAM1 DUSP5 DYNLT1 EHD4 EIF2AK2 ELF1 EPB41L3 EPSTI1 FBXL5 FRMD4A GAK GCH1 HELZ2 HK2 IMPA2 INPP5B IRF1 IRF7 IRF8 KLRG2 LAMP3 LY75 MAFF MAP3K14 MAP3K5 MCL1 MLH1 MLKL MX1 MXD1 MXI1 NAAA NAMPT NFIL3 NLRC5 NOC4L NOD1 NUP50 OASL ODC1 OSBPL1A OTUD1 PARP12 PELI1 PFKFB3 PHF11 PIGA PIM3 PLA2G6 PNRC1 PPM1J PXK RASSF5 RBL1 RFFL RGS1 RHOC RIPK2 RNF19B SELP SETDB2 SLC2A6 SLC30A1 SNN SNX10 SOCS1 STAT2 STEAP4 TAGAP TBC1D1 TENT5A TFEC TIPARP TLR7 TMEM268 TMEM51 TMEM52 TNFAIP3 TNFRSF18 TOR4A TRANK1
Column: 13567_2019_638_MOESM6_ESM.xlsx-ISGs-Unnamed_2
Caption: annotation. A greater number of immune-related DEG were found at 3 hpi than at 3**6**  Additional file 6. ISG induced by ALV-J infection in chicken MDM at 3 hpi and 36 hpi

Genes (840): ABCC1 ABCD2 ABCG1 ABCG2 ACOD1 ACOT11 ACOT13 ACSF2 ACSL1 ACSL5 ADAMTSL2 ADAP2 ADARB1 ADCY9 ADM ADORA2B AEBP2 AEN AGPAT4 AGTPBP1 AHR AKAP13 AKAP6 AKIRIN2 ALAS1 ALDH18A1 ALG10 ALPK1 ALS2CL AMACR AMMECR1 AMOT AMPD3 ANGPTL4 ANKRD28 ANKS3 ANO5 ANTXR2 ANXA13 AP5Z1 APRT ARHGAP20 ARHGAP24 ARHGAP25 ARID2 ARID5A ARL4C ARNT ARRDC4 ASAP1 ASF1A ASPH ASPM ASXL2 ATF3 AURKA B3GNT2 B3GNT9 B4GALT5 BAG1 BAIAP2L1 BATF3 BAZ2A BCDIN3D BCL2A1 BCL6 BCL9L BEND7 BHLHE40 BIK BIRC2 BLTP3A BMAL1 BMP2K BMS1 BRCA1 BSDC1 BTBD8 BTG2 BUB1 BUB1B C15orf61 C2CD2 C3orf52 CA2 CALHM2 CARD11 CARD9 CARHSP1 CASP8 CBL CCDC88A CCND1 CCND3 CCNL1 CCR2 CCR5 CD36 CD40 CD44 CD80 CD82 CD83 CDC20 CDC42EP4 CDCA7 CDH2 CDK5RAP1 CDK5RAP2 CEBPB CENPF CENPU CEP43 CEP85L CERS5 CERT1 CFLAR CH25H CHAF1B CHD1L CHD7 CHKA CHMP7 CHN2 CHST13 CISD2 CISH CKAP2 CLCN5 CLTCL1 CMKLR2 CMTM7 CNDP2 CNN3 COQ2 COQ8A COX16 COXFA4L3 CPOX CPT2 CREM CRIP2 CS CSF1 CSRNP1 CSTF3 CTCF CTNND1 CTTNBP2NL CUEDC2 CYP2U1 CYP46A1 DAPK1 DBNDD1 DDB2 DDHD1 DDX24 DDX47 DEF6 DENND2C DENND4A DENND5A DGKH DGKZ DHCR7 DHRSX DHX37 DIP2B DIPK2A DIS3L DNAAF9 DNAJA1 DNAJB12 DNAJC5 DOK1 DOK2 DOT1L DPYSL2 DRAM1 DTX2 DUSP1 DUSP10 DUSP16 DUSP5 DUSP6 DUSP7 DUSP8 DYNLL2 DYNLT1 DYRK2 EAF2 EDA EEA1 EEF1AKMT1 EEF2K EFNB1 EFR3B EGLN3 EHD3 EHD4 EIF2AK2 EIF2AK3 ELF1 ELL ELMOD2 ELOVL6 ELP3 EMG1 EMP1 ENOX2 EPB41L3 EPS8 EPSTI1 ERO1A ETS2 ETV6 EXOC3 EXOC6 EXTL3 FADD FAF2 FAM110A FAM13B FAM181B FAM47E-STBD1 FAM53A FAM78A FARSB FAS FBLIM1 FBXL5 FBXL8 FBXO11 FBXO2 FBXO28 FBXO32 FBXW5 FDXACB1 FERMT1 FGD4 FHL3 FITM2 FLRT3 FLVCR2 FNIP2 FOS FOSL2 FOXM1 FOXO3 FPGT FRMD4A FRMD4B FRY FUNDC2 FURIN FYB1 FYTTD1 GADD45A GADD45B GAK GAL3ST2 GCH1 GDE1 GEMIN5 GEN1 GFOD1 GFPT1 GHR GINS3 GLCCI1 GLUL GMNN GNAI1 GNAI2 GNE GNPNAT1 GPATCH2L GPR137C GPR155 GPR183 GPR65 GPRC5B GRB10 GTSE1 GYPC HAS2 HAVCR1 HBEGF HDAC1 HEATR1 HELZ2 HIGD1A HIPK3 HIVEP1 HIVEP2 HK1 HK2 HMOX2 HOMER3 HPS5 HS1BP3 HSPA1A HSPA5 HTR2A IARS1 ICOSLG ID1 ID3 IGBP1 IKBKE IL13RA1 IL13RA2 IL18 IL1R2 IL20RA IL2RA IL4I1 IMPA2 INF2 INHBA INPP5B INSIG1 IPO9 IRAK2 IRF1 IRF2BP2 IRF8 IRS1 ITGA6 ITGB3 ITGB5 ITPKB ITPRIP JADE1 JADE2 JARID2 KANSL1L KAZN KCTD20 KCTD21 KDM1B KDM2A KDM7A KIAA0930 KIF11 KIF15 KIF20A KIF4A KIFC3 KLF10 KLF11 KLF15 KLF2 KLF5 KLF6 KLF7 KLHL13 KLHL2 KLHL20 KLHL36 KPNA2 KYAT1 L2HGDH LACC1 LAMP3 LANCL1 LAS1L LGALS8 LHFPL2 LIMA1 LIMK1 LONRF1 LONRF3 LPAR2 LPIN2 LPL LPXN LRCH2 LRP5 LRRC8A LY75 LYAR LYN LYRM2 LYSMD2 LYZ MAF MAFF MAML3 MAMLD1 MAP1LC3B MAP1S MAP2K3 MAP3K14 MAP3K5 MAP3K8 MAPK11 MAPK13 MAPKAPK2 MARCHF1 MARCKSL1 MARK1 MCAT MCF2 MCF2L2 MCL1 MCM2 MCOLN3 MCRIP2 MEAK7 MEF2C MERTK METTL21A MFAP1 MFNG MFSD2A MGAT3 MGLL MIER1 MILR1 MIMS1 MIPEP MIS12 MITF MKI67 MKNK2 MLH1 MLKL MMP9 MOB3C MON1A MPP1 MRTFB MSC MSH6 MSL2 MT4 MTFR2 MTHFD2 MX1 MXD1 MXD4 MXI1 MXRA8 MYCT1 MYLIP MYO1C MYO5A MYO9B N4BP1 NADK NAMPT NANP NAT10 NCAPG NCAPH NCF2 NDE1 NECAB3 NEDD4L NEDD9 NENF NFIL3 NFKB1 NFKB2 NFKBIA NFKBIE NFKBIZ NHERF1 NIBAN1 NINJ1 NLRC5 NMNAT1 NMRK1 NMRK2 NOC4L NOD1 NPC1 NPRL3 NRBP1 NT5DC3 NT5M NUB1 NUDT2 NUP50 NUSAP1 OASL OCSTAMP ODC1 OGDH OPHN1 ORC6 ORMDL3 OSBPL11 OSBPL1A OTUD1 P2RY4 PACC1 PACSIN2 PAG1 PANK3 PARP12 PCF11 PCK2 PCMTD1 PCNA PDE3B PDE4B PDE7B PDGFB PELI1 PELI2 PER2 PFKFB3 PGAM5 PGS1 PHETA1 PHF11 PHLDA2 PHOSPHO1 PID1 PIGA PIK3CB PIK3CD PIK3R2 PIK3R4 PIK3R5 PIM3 PIP4K2A PISD PITPNM2 PLA2G4A PLA2G6 PLA2G7 PLAU PLCD1 PLD1 PLEKHA2 PLEKHG3 PLEKHH3 PLEKHO1 PLK1 PLK2 PLK3 PLOD2 PLPP7 PLSCR1 PLXND1 PM20D2 PNRC1 POLR1A POMT1 POR PPARD PPIP5K1 PPM1J PPP1R26 PPTC7 PRELID3A PRELID3B PRIMPOL PRKAR2A PRKCH PSMG3 PSTPIP1 PSTPIP2 PTAFR PTDSS2 PTGER2 PTGER4 PTGR3 PTGS2 PTPN2 PTPN21 PTPN6 PTPN9 PTS PUS10 PXK QTRT2 R3HCC1 R3HDM4 RAB17 RAB24 RAB7B RABGEF1 RACGAP1 RAD51 RAF1 RALB RAPGEF2 RARA RASA3 RASGEF1A RASGEF1B RASGRP1 RASGRP3 RASSF5 RBL1 RBM17 RBM47 RBM6 RBP7 RCN1 RCSD1 REL RESF1 REV3L RFFL RGS1 RGS3 RHOC RHPN1 RIOK3 RIOX2 RIPK2 RIPK3 RLF RNASET2 RNF11 RNF19B RNH1 RPS6KA5 RRAS2 RSL1D1 RUBCN RUBCNL RUSC2 S1PR1 SACS SAP30 SAT1 SCD SDC1 SDC4 SEC14L1 SELENOO SERPINE2 SESN2 SESN3 SETDB2 SGK3 SH2B3 SH3BP2 SH3BP4 SH3BP5 SH3PXD2B SHROOM4 SIAH2 SINHCAF SIRAL1 SIRPB2 SIRT5 SKIL SLC16A3 SLC23A2 SLC24A4 SLC25A25 SLC25A37 SLC2A1 SLC2A6 SLC30A1 SLC31A1 SLC35D1 SLC35E4 SLC37A1 SLC38A9 SLC45A3 SLC46A2 SLC46A3 SLC49A3 SLC49A4 SLC5A3 SLC67A2 SLC75A1 SLC9A2 SLCO4C1 SLF2 SMAD2 SMAP2 SMARCB1 SMC4 SMG1 SMURF1 SNAPC1 SNN SNX10 SNX4 SOCS1 SOCS3 SOCS5 SOWAHC SP1 SPC25 SPECC1 SPOPL SPR SPRED1 SPTY2D1 SRF SRGAP1 SRM ST14 ST3GAL6 ST8SIA4 STAT2 STC2 STEAP4 STIM2 STK16 STK38L STK40 STRN STX11 SUCNR1 SUSD3 SUSD6 SUZ12 SVIL TADA1 TADA2B TAF9 TAGAP TARDBP TARS1 TASL TASOR TAX1BP1 TBC1D1 TBC1D12 TBX6 TCF20 TENT5A TESK1 TET2 TFDP2 TGM4 THADA THRA THRSP THSD4 TIFA TIGAR TIPARP TIPE3 TIRAP TLN2 TM4SF19 TMEM184B TMEM230 TMEM243 TMEM268 TMEM39A TMEM51 TMEM52 TMEM53 TMEM63B TMEM71 TMLHE TMOD3 TNFAIP3 TNFRSF1A TNFRSF9 TNIP2 TNIP3 TOP1 TOR4A TPST2 TRABD TRAF1 TRAF2 TRAF3 TRAF3IP2 TRAF6 TRAF7 TRAK1 TRANK1 TRERF1 TRIB1 TRIB2 TRIM2 TRIM24 TRIM41 TRIM47 TRPM1 TTBK2 TTC19 TTC39C TTF2 TTK TTYH3 TWF2 TXNDC11 TXNDC16 UBASH3B UBE2B UBE2H UBE2J1 UBE2W UBXN2A UGCG UHRF1 UMODL1 USP49 USP54 UTP25 UTP6 UVRAG VDR VEGFA VPS36 VSIR WDR36 WDR4 WFDC1 WNK1 WTIP YEATS4 YKT6 YTHDC1 ZBTB21 ZBTB38 ZBTB46 ZC3H12A ZC3H12C ZDHHC12 ZDHHC20 ZDHHC6 ZEB1 ZHX2 ZMYND8 ZNF217 ZNF292 ZNF318 ZNF516 ZNF827 ZPLD1 ZSWIM5 ZSWIM7 ZUP1
Column: 13567_2019_638_MOESM3_ESM.xlsx-3h_DEGs-Unnamed_2
Caption: We found that at **3**  Additional file 3. DEG details at 3 hpi and 36 hpi after ALV-J infection in MDM

Genes (211): ABAT ABCD2 ABCG2 ACOD1 ACSF2 ACSL1 ACSL5 ACSS2 ACTG2 ADAP1 ADGRG6 ADM AGPAT3 ALDH1A3 ALOX5 ALOX5AP ANKRD13D ANTXR2 ANXA13 ASMTL ATP10D ATP2A3 BACE2 BCAT1 BCL2A1 BICC1 BLK BST1 BTG2 C1QA C1QB C2CD2 CADM1 CALCRL CAPN3 CARD9 CCR2 CD180 CD244 CD44 CD82 CDH13 CDH3 CEBPB CHGA CHIA CITED2 CLDN5 CLEC17A CNRIP1 COMMD2 COXFA4L3 CPPED1 CREM CXCL8 CYBB DCSTAMP DENND11 DHRS9 DOP1B DRAM1 DUSP16 DYRK3 EGFL6 EGLN3 EGR1 EHD3 ENTPD1 EPB41L3 EXTL3 FAAH FABP3 FABP4 FABP5 FBLN1 FERMT1 FKBP9 FMN1 GAB1 GAL3ST2 GDA GLCCI1 GPX1 GRB10 HAVCR1 HMOX1 HPS5 HSP90AB1 HSPA1A IKBKE IL13RA2 IL18 IL1R2 IL22RA2 IL4I1 ITGB2 KCNB2 KCNQ4 KDM1B KIAA1671 KLRG2 LCAT LIMS1 LPAR5 LPGAT1 LYZ MAFF MAMDC2 MARCHF1 MARCKSL1 MCF2 MCRIP2 MFNG MGST1 MMP7 MPP1 MT4 MTM1 MTSS1 NAAA NCF2 NFIL3 NFKB2 NFKBIA NFKBIE NFKBIZ NIBAN1 NPL NRP1 NT5C3A NUAK1 OASL OAZ2 PAG1 PAM PARVB PECAM1 PER3 PIK3R5 PJVK PLA2G6 PLA2R1 PLCD1 PLPP5 PLSCR1 PMP2 PRCP PRDX1 PRKAR2B PRNP RAB3IL1 RAC2 RAMP1 RAPGEF2 RARRES1 RILPL2 RNASET2 RPL22L1 SBNO2 SCARB1 SDC1 SELP SEMA7A SERPINB10 SERPINE2 SERPINI1 SLC11A1 SLC16A7 SLC17A5 SLC1A6 SLC25A4 SLC40A1 SLC45A3 SLC48A1 SLC60A1 SLCO4C1 SNX10 SNX18 SNX20 SOCS3 SPINK5 STEAP4 SULT1E1 SUSD1 SYPL2 TBC1D14 TEF TESC TFEC TLE5 TLR7 TM4SF19 TMEM156 TMEM52 TNFRSF18 TOB1 TOR4A TRAF2 TRIM2 TRPM1 TSC22D1 TSPAN14 TTR TTYH2 TUBE1 TXNRD1 UBA5 ULK2 UNC13D VEGFA XDH
Column: 13567_2019_638_MOESM3_ESM.xlsx-36_h_DEGs-Unnamed_2
Caption: We found that at **3**  Additional file 3. DEG details at 3 hpi and 36 hpi after ALV-J infection in MDM

Paper: PMC6404279
